Paper: PMC12583362
Source: Rummagene, which extracts columns of genes from supplementary tables. Genes are given as human symbols even where the study used another organism, and not in the table's order.

Column: 12672_2025_Article_3843.nxml-Table_2-Target
Genes (7): MAP2K6 APEX1 MAPK1 RASSF6 LAMC2 CD82 SLC2A3
